Source: Rummagene, which extracts columns of genes from supplementary tables. Genes are given as human symbols even where the study used another organism, and not in the table's order.

Genes (9): CCDC82, FAN1, GSG1L, LIG1, MLH1, PMS1, PMS2, SYT9, TCERG1
Column: main.nxml--Unnamed_13
Caption: loci implicated by genome-wide significance in GWA12345 as modifiers of HD age at onset (**Table 1**)  Genome-wide Significant Loci with Additional Modifier Haplotypes Identified by Conditional AnalysisPMS1MLH1MSH3, DHFRTCERG1PMS2RRM2B, UBR5CCDC82SYT9FAN1GSG1LLIG1

Paper: PMC6700281
